Gene lists read by software from the paper's tables and supplementary files (Rummagene). Names were converted to human gene symbols, whatever the organism studied; row order is not kept.

Genes (1387): PPIL3, FOXP1, CSMD2, FABP2, NDUFA7, WASF1, HCAR2, C18orf63, XPO1, CNR2, GPR149, SYAP1, LITAF, SDF2L1, SCN1B, SLC16A6, CYP24A1, DAB1, GLI3, SHTN1, RXFP3, GPR84, MYO10, SEMA3B, CAMKV, MARCHF11, SEMA4F, TMEM222, MMP25, ST8SIA6, FOS, KIAA1549, KCNG4, RAD18, C6orf62, SLC43A3, FAM222A, CENPI, C5, MITF, BAD, CBX7, ARAP1, JPH1, ACE, GINS2, PIK3R1, CD44, KIF14, MRPL13, SLC22A31, NRCAM, GRIA1, SERPINA5, FDPS, MISO1, SORCS1, MYO5B, ING4, GRIN2A, GPR26, ADAMTSL2, NANOG, RTN4RL2, WFIKKN2, ITGB1, CDR2, GRB10, SLC9A2, PRIM1, PODNL1, CALHM1, TIMP4, SLC24A4, TOR1AIP1, PTRH2, FER1L6, SERPINF2, SMC1B, FETUB, ADH5, MARCHF9, FRAS1, KCNJ2, FKBP5, NPAS3, BRCA1, PRR16, SLC10A2, XTBD1, RND1, PCDHGA2, AQP1, GPRC6A, FSTL3, DACH1, GFUS, B3GNT9, HELLS, PGBD1, MSC, EMID1, CCDC106, GLIPR2, BMP3, CTNNA2, FAM171B, IQCJ-SCHIP1, DDX19B, ELMOD1, PTPRM, AMBP, RHBDL3, MMP15, PGM2, COPZ2, P2RY8, TRIM21, PCDHAC2, M1AP, GABRB3, GNG4, DOK6, CDK6, CCN4, TRIQK, SLC13A4, CDA, PTPRQ, OIT3, LMOD2, SYNPO2L, A2M, C15orf61, PRSS36, VWA5B1, CFAP47, PSMB8, FREM2, NHERF2, CREB5, ADGRG3, ACP6, NEU3, PRSS56, TUBB4B, ADPRH, DDX4, ADAMTS5, NOXO1, G6PC1, FTCD, PCDHA8, CMKLR1, DAND5, RAPSN, LHFPL4, LSS, ENPEP, CHRNA10, ANOS1, SASS6, METTL24, TUBE1, PYCR2, ADGRA1, CDHR5, PPP1R13L, ZP3, MPO, ADGRL3, ADAMTS9, GRIK5, BRICD5, GJD2, ANGPTL2, ELFN1, SLC16A2, CLDN4, RAI2, CFAP61, STAG1, P2RX2, CAMKMT, CSDC2, MYH2, KIF18A, NEB, ARF3, PKD1L2, CTSK, FMO5, ZBTB10, GALNT18, SMTN, PDS5B, DAAM1, NTN1, CHRNA3, COMTD1, TMEM200B, PRRC2A, NPR3, HRH3, PDGFRL, UBAP1L, PSMA6, B3GNT2, CSMD3, RAD54B, TMOD4, INKA2, NXT2, SLITRK6, FAM20A, AMPH, HHATL, RFTN1, GALNT1, VPS50, MDGA1, BCL6, FOXP2, MUC5B, AFF3, PAPSS1, SLC5A7, ALPL, CHN1, S100A5, CACNA1S, ARMC2, SGK1, PCBP3, NCEH1, TNNT2, RGS1, CERS2, PCDHA13, LRRC74A, HS3ST3B1, DIRAS1, GTF3C5, COL28A1, PTN, CFAP99, CA10, GFRA4, GEN1, BAIAP2, CAPN9, PRMT5, ACSL1, TERF1, DNAH7, FBLN1, MYO7B, MYH4, PLAU, CAV3, GREB1, OLFM2, PRC1, SLC1A3, C1orf53, DAB2, F2RL2, DAB2IP, CFAP410, PROC, COL12A1, CLDN23, C1QTNF4, SLCO5A1, TMEFF2, RBBP6, PNMT, KAZN, CIT, HS3ST5, SOCS7, KL, SHANK2, C6, PCDHGA4, TRPC4, INO80E, CACNA1H, DCT, KCNK4, FAH, MATK, RMI2, ARL9, APCS, TDRD15, CACNA1E, LRP1B, GFRA2, RAP1GAP2, SPCS3, CD46, ABI3BP, ASB4, MAGI3, LEPR, CTNND2, ETNK1, EIF4E, SLITRK4, FBN2, LDLR, ARID5B, GPA33, PFKM, INHBA, CHRNB4, NACC2, BEST1, GPRIN2, MAG, KIF20A, TNNC2, CACNA1D, SCLT1, MYOCD, LRP1, SATB1, NCOA7, AGTR1, PM20D1, SIRT3, PTPRN2, CELF5, SNTG1, LACTBL1, CDON, RIMS3, DCLK2, FOXG1, GNG2, WDR27, MAP2K5, SYNE2, SIGLEC12, KCNJ10, GTF2H2, LRIG1, SALL4, ALOXE3, ANPEP, KCTD12, ADAM12, IMPG2, VWA7, SYCP3, LIN28B, CDH7, LRP4, H2AC7, MYOZ1, REPS2, CFAP144, PLXNA2, CTRL, GABRG2, LRFN5, BTBD3, TAS1R3, SLC7A7, GPRIN3, PNLIPRP1, KIF16B, SLC13A5, A2ML1, RPA2, RBPJL, GTF2IRD2, EMILIN2, MRC1, CNOT7, UCKL1, AP1S2, HIPK3, TGFA, SUV39H1, HSPG2, CDKN2B, RPLP1, PRDM8, CDPF1, WDR36, MYH10, LGALS3, WNK3, CD40, CXCL12, CRISPLD1, CYC1, URM1, SPARC, TRAIP, MGAM, RIN2, GYS2, CEACAM5, ANO9, CDH1, CEACAM20, TMEM100, STXBP4, ST8SIA2, PCDHA3, IPO13, GRM5, PPFIA4, TTC9B, AP2A2, FAM234B, CAPN15, PAX4, SORCS3, LGI3, HAS2, WDR17, PLAGL2, TNNI2, TOP2B, KLK9, SERPINB1, CKB, CDH6, RALA, RYR2, LIN28A, HTR6, REC114, TDRD12, SELP, IMMT, PLEKHN1, TIAM1, RAB25, SRGAP3, PGAM2, KLF15, MYO3B, HPCAL1, PLBD1, BCO2, TMED6, RFX7, RBBP5, MYOG, FGFRL1, CD38, SLC13A2, RB1, SPC24, SPHK2, BMP5, P2RY12, LOXL4, EIF4G1, C17orf58, TCERG1, CFP, GADD45B, GABRR2, PLEKHO2, EGFLAM, AHSG, MEI1, AK7, SLC71A1, SIM1, TENM2, SLC25A22, SIAE, FSTL4, RPRD2, KCNAB1, CYP27A1, CASTOR1, MRE11, CHRNA7, NFIL3, CDH26, GLI2, CCND2, TMEM64, LTB4R, TNNC1, TTR, MYL2, RNF121, PFKFB1, PRDM5, MKRN2OS, ELOVL4, ARL5B, SNRPB2, SLC26A2, RAI1, PSME3, IL13RA2, COX16, MYF5, SPTBN4, TNNT3, C10orf71, C7, FGF14, ANGPTL5, NLRP3, OLFM3, CELSR2, LRP2, SERPINC1, HAUS4, GPI, ABLIM3, MYOT, ZP1, MYBPC1, IMPA1, TPO, KSR2, AIFM3, UBN1, KCNK3, PPP1R9A, CTXN1, ASB15, NLGN4X, BPI, ADIPOQ, SLC6A14, ABCA2, PSIP1, KDM2A, CAPN2, LSM2, CNGB1, FCGBP, GSTM3, NEURL1, FABP3, FKBP14, COL10A1, DDX18, GALR1, MALT1, GLIS3, GCK, RARS2, KLB, OTOL1, FXR1, GABRA5, LRTM1, DDX43, PPEF2, MYL4, BIN1, CNTNAP5, SH3GL2, TMEM238, TOX3, NTN4, FAM194C, SPAG9, LHFPL3, HK2, HS3ST1, PTPRN, MISP3, NME8, ERP27, JAG2, PCED1A, LLGL1, COL2A1, CACNB1, ACOT7, ABHD3, AVP, PCDHGA7, HSP90AA1, OLFML2B, ABHD5, TIMELESS, IFI44, NPC1L1, CBLL1, HCN4, IL22RA2, SDK2, CDH24, SNRNP35, DTX2, SLC6A13, NCAM2, ITIH2, NSUN6, TRDN, DMBT1, GRIN2D, NUDT2, TIMM44, ROBO2, CCKAR, BMP8A, P4HB, APRT, ARMH4, PPIL6, C4orf54, AADAC, SLC24A3, CDH4, ZAN, LIMK1, ADORA1, ZBTB7C, SLC25A6, AGXT, KIF6, NIPSNAP3A, BOC, DCLK1, EFCC1, COL14A1, CYLD, TUBA1B, ADAMTS16, HPN, GRIK2, TRPC5, GLB1L2, BMPR1B, TEX2, ARRDC3, ITGA10, FAM117B, RP1, ABCB11, MST1R, TATDN2, SOCS3, ADGRD2, MLPH, PFKFB3, MSANTD1, CYP2A13, PARP14, RORA, NT5C1A, TIMP2, IL18R1, BOLL, LRRTM4, SLC2A11, TAS1R1, MAML3, SMOX, CADM2, FAAP24, ANKRD33B, MSI1, KIF5A, TPPP, AHCYL2, TK1, GAD1, OLFM4, MYO1B, F9, HS3ST4, SRCIN1, MUC5AC, C8G, APOLD1, FMN2, C1QTNF2, STS, ANKFN1, COL11A2, CAPSL, FRMPD1, ABCA1, RXFP2, BCAN, RIOK3, SLITRK3, MOSMO, SLC45A3, RNF26, PLEKHG4B, BRINP3, ATP10B, TRIM7, RYR3, CCNP, NPFFR2, AMN, ASZ1, BGN, ARVCF, TOB2, PLOD2, RASD2, ACLY, CHRNB2, COXFA4L3, PLCL1, PPP2R3A, FUT4, CRP, OTOGL, AGFG2, CD248, FGL1, SPON1, SLC22A5, GCH1, ATP1B2, CPA1, NR5A2, NDST4, CASQ1, BICD1, DUT, SLITRK5, RFC3, FANCE, APOD, KRT14, GAA, MMP2, CELA1, NOVA1, UBE2D2, GAL3ST3, LINGO2, ABCC4, ADAMTS13, NTNG1, KLHDC1, PROK1, GPR61, HCAR3, P2RY1, MAMDC4, CHL1, FGB, GRIK3, NEIL3, ISL1, CXCR1, CLK2, ANO1, CKAP2, SEMA3A, EPHB1, TRMT10A, NPY1R, TRPC7, PLA2G10, LRRN1, F8A1, WASHC4, NR1D2, TP63, WWP1, KCNN3, ADAMTS18, VSTM2L, APOH, CRLF1, ANKRD9, ACHE, LINGO1, NKX6-2, GUCY1B1, PTTG1, RELL2, AMIGO1, TIMM17A, PLXNA1, BBX, EVA1C, BDKRB2, PDZK1, MFRP, CDC42EP2, FOXL2, F5, POLR2H, CYP2R1, CYP2J2, CRABP2, TPI1, MBNL1, PLA2G1B, ERFL, CFAP210, FBXL3, TP53I3, TMPRSS13, MYOM2, ASTN2, PGAP2, DYNC2I1, RNF31, LYPLAL1, VCAN, PPIA, RAD21L1, OPRL1, TLE4, TMEM263, EVI5L, IGSF10, NPHS1, MOV10L1, REM2, PCLAF, GCGR, APOM, SFRP5, ZFP36, GRHPR, SDK1, PIK3R3, XAF1, MAMDC2, TMEM59L, TTPAL, GCNT7, MYO15A, CAMKK1, ANKRD10, KIF26B, BARX2, THBS1, RWDD4, CALR, SOAT1, DPYSL5, CHRM5, MAGI2, S100A16, HABP2, GPHA2, H2AC21, EPHA6, CD109, RBBP8NL, CPNE5, SLC27A2, PCDH1, NSF, HTR3A, PCDHGA9, EPHA5, RAD9B, OPCML, CYP8B1, IRGC, SLC7A5, CRY1, GTF2E2, EPYC, VIM, POLR1B, CNTNAP2, EPS8L1, PALM, CTRB1, DDR2, PTPN7, ABCG2, EYA1, APOBEC2, PEX5L, GPR155, KCNH6, MICALL1, PTPRE, DCAF1, SLC22A2, GABRA3, CLDN15, PPP1R1B, TRIM27, OSBP2, SNRPF, RORB, STIM2, TAFA2, B3GLCT, DNASE1L3, COL8A1, SLC2A2, RAB19, FGL2, EIF4EBP1, ZNF536, SHOC1, ELOVL1, TLR1, GLIS1, ANXA1, OBSCN, PARVB, TMEM117, CIDEC, FRMPD3, CEL, FAM163A, SPOCK2, NUDT6, RASSF1, GFRA1, BTN2A2, ACAP3, MORN4, PCNX2, SLC38A3, RIMBP2, CLOCK, UGT2A1, GRM7, ARHGAP6, STMN4, ANGPTL4, BMAL2, MYL11, NRAP, MR1, HEBP2, SLC22A23, SMKR1, TNS3, CKAP2L, ACTN2, CNMD, SERPINA1, NISCH, TACR3, TMEM158, NLRC3, CACNG4, AHRR, FABP7, RNASEH2A, NCOA6, GAL3ST1, TENT5C, CISH, GADD45G, VTN, MCM6, CA6, SHROOM3, RANBP2, RSKR, ENAH, SYT9, CACNA2D3, CTTNBP2NL, MLIP, GUCA2A, STAB1, CBLN1, RPP25, PARD6A, TOPAZ1, CKS1B, HLF, WNT6, HYAL3, NEXN, BMP1, CBX4, PRRG4, FBXO48, MLANA, SP5, NPB, ACKR5, CDK2AP1, GPR75, NLGN3, ZNF414, MS4A4A, SUPT16H, ATF3, TNNI3K, GINS1, SP6, CNTNAP4, ARHGAP42, CSF3R, PIK3R6, PER3, ABHD17B, MGAT5B, SLC6A3, COCH, TM4SF1, SLC43A2, SLC37A4, ECEL1, FBP1, PROX1, NPTN, ZP4, FGF18, TEX11, NECAB1, GRINA, CKM, GPR180, CFB, RTN4RL1, STX1B, APBA2, NSG2, THBS2, CTHRC1, CCNI, CACNG7, CCDC172, CDKN1B, TMEM132D, SLC8A1, CLDN3, TKT, DPP10, FUOM, SNRK, C9orf85, NFIA, GRHL1, CDK5R1, MPP3, USP28, TATDN1, USP49, PKIG, CHRNA2, CFAP54, KCNH2, PTPRR, CLCN1, PLG, CDCA7, EPHA8, ABCB1, MC5R, G2E3, CPB1, TMEM132C, DCC, SFRP1, ZMYM4, ELAPOR1, GJB6, MYO1H, MALRD1, AADAT, ATP6AP1, TLR5, MEP1B, CETP, OPRK1, RPA3, FKBP9, HPSE2, POFUT2, BCHE, GGH, ST8SIA3, CLEC4M, RASD1, GCM2, FBXL18, MATN1, CPT2, CES5A, SANBR, TGM5, VSIG10L2, STIP1, IGFBP3, GJC1, PMM2, MYOC, IL16, IQCK, FLVCR1, RASEF, NINJ1, FKBP6, CARMIL3, ZNFX1, CENPX, LEAP2, ANGPT4, NLGN1, MMEL1, SLC6A12, TFAP2C, NEGR1, GABRG3, SATB2, GPR17, CKAP4, CHRNA5, KCNB2, CPT1A, NDUFV1, ZDHHC24, BUB1, ADGRL1, RELT, CP, GABRP, VCAM1, MMP13, NCAM1, LHX8, F7, MXRA5, C10orf90, ZP2, RBM41, EGLN3, RIBC1, IGSF8, COL19A1, B3GALT1, SCD, DNAH3, HP, PHACTR3, MASP2, GUCY1A2, SEC24C, F2R, MEP1A, TXLNB, HMCN1, MLLT3, MATN3, BRF1, PTGES, CTSB, JPT1, KCNJ3, HYDIN, PTCHD1, CGNL1, TBX3, INA, EPHB2, OGN, LHCGR, DSCAML1, CCN2, GJA3, DTNBP1, F2, HABP4, CACNG1, RSU1, CD79A, FAM131A, REDIC1, CBLN2, PIK3CG, TMEM14C, PDZD4, STK32C, NFATC1, MCOLN3, ATP7B, NBEA, STARD13, ADCY6, NT5C2, GAB1, SALL1, HSF1, TRIM39, GPT2, OTOR, NACC1, C8A, ARMC6, LRRC75B, FHL2, SEMA4G, CIPC, SYCP1, RCOR3, SYNPO2, PORCN, SHMT2, JAG1, SLC25A15, TFCP2L1, GLUD1, MTTP, FAM131B, POLR3D, DHRS12, EDN1, CACNA1F, MDGA2, PGP, RDH12, SOCS2, PRPH2, KCTD16, CNTD1, SYT2, PDZRN4, MTHFD1L, LRRTM2, TRIM9, DNAH11, SLCO1C1, VKORC1L1, ENPP3, RSPH4A, COL4A3, SLC22A13, OXTR, USP54, TFPI2, CDK17, XK, RGS2, RBX1, CYP27B1, LIN37, PTAFR, B3GAT3, SLC24A2, SMAD4, PTPRG, RABL2A, GATM, SLC35E4, SMARCD3, CDC25A, ASPN, DBF4B, BNIP3, CNNM4, SLC6A11, PTPN5, SLC28A1, SHC1, KLHL10, MYO3A, TMEM163, ITGB3, MICU3, CHRM2, UNG, VSNL1, LRRC31, MYBPH, SLC3A1, NOS1AP, XDH, ERICH3, SS18L1, COL9A3, C4A, GUCY2C, NCAN, MYO18A, EFNA3, PER2, H1-1, FABP6, EYA4, FILIP1, ERBB4, VAMP3, MMP9, SSTR2, HSPA4, TK2, TANC1, STEAP4, ADCY8, MYOM3, PLD4, LUM, ELOVL5, LHFPL5, SERGEF, INPP5J, ITIH3, GSX2, CLGN, NVL, TCFL5, MFAP4, TEF, MACO1, TSHZ3, PCDH7, FNDC7, CHST15, OSBPL6, XRCC1, TRIM69, PLA2G12B, PAPOLG, CRHBP, SLC15A1, EVPL, ADGRL2, QRICH2, ACTN3, TRAF2, RLBP1, DNAI4, CPSF3, CUX2, RALYL, KCNH4, LRP11, FREM1, PLXNB1, CACNA1A, F11, SMTNL2, COL20A1, KLHL6, STK35, CCDC120, CTRC, MGAT4C, KCNH7, FOSB, APCDD1, SFRP2, FCN2, PCOLCE2, THTPA, UBE2G1, CELA2A, MYORG, POSTN, FKBP7, NRXN2, IFI44L, FZD7, CACNA1I, LENG1, MAT2A, USH2A, JCAD, GRIN3B, SPINK1, CEP120, KIF23, FASN, ATP1A3, BLTP3A, ARL6IP5, SHE, C3, PLA2G4F, UBE3A, ZNF217, NID2, STRIP2, ERMAP
Column: 12864_2025_11647_MOESM11_ESM.xlsx-Sheet1-Unnamed_3

Paper: PMC12067753
